Source: Rummagene, which extracts columns of genes from supplementary tables. Genes are given as human symbols even where the study used another organism, and not in the table's order.

Genes (509): CLEC18C, LSM14B, SAXO3, TSLIG1, EEF1E1, MCHR1, CTAG1B, KDM3A, NBPF20, NUP155, MED11, DKKL1, NYX, KCNA7, SSC5D, INKA1, TMEM91, ZNF652, FSD2, KLK14, IL3RA, TP53TG3D, MAP1LC3B, ZNF830, SCUBE1, SEC14L5, PPP3R1, MAGOH, EPS8L1, KLK6, PHF5A, ZNF479, GAL3ST1, HNF1A, MFNG, RSF1, ZNF721, HSD17B14, TP53TG3, GNPDA2, TMEM150B, DNAJB1, LHB, CSDC2, CCDC25, OOSP4B, LGALS1, TNFRSF1B, PTTG1, DBP, AIP, FAM86B1, ATCAY, TAF5, SEC14L1, SLC17A9, FAM78B, SIAH1, PRRG2, GPR50, ODAD1, CAPS, ZNF716, LRRC4B, RASIP1, TBX1, MIXL1, CCNQ, RIT1, SNU13, ERFL, DNAL1, NANOGNB, MYOCOS, PTGIR, CCL25, ZNG1F, GABRP, NT5M, PLVAP, SF3B6, ZNF280C, H2BK1, U2AF1L4, CGB5, TMEM59L, SYNE4, C1QL4, POTEI, H2AC16, TIMM10, CFP, H3C11, KCNN1, EPHX1, TP53TG3F, ARMC2, SLC3A1, JAM2, TAF1L, PPY, KRTAP10-6, PROSER3, POTEH, SLC2A4, SERINC1, TUBB8, FAM89A, TRIM73, PDZD4, PROSER1, VSTM2L, BCL10, C6orf52, CNBD2, MCM9, ZNF157, TTC9B, BCAS4, BAG4, MAGEB17, FUT5, P2RY8, EPN1, UBOX5, PKD1L3, UQCC5, ANKAR, ZNHIT1, KCNE5, ARHGAP33, FOXN2, TRAPPC2B, CABP7, RNF38, DIO3, RELB, NBPF1, PLAUR, DPPA3, ARL4D, CAMK2N2, ANAPC10, SIRPA, FSD1, RTN2, YPEL5, DOP1A, SYN2, BRSK1, ZNF653, HEXIM1, KLF2, ABHD2, NR0B2, BZW1, EVI5L, ZNF354C, H2BC5, KRTAP10-10, ACRBP, MTFR1, TUBG2, NGDN, RASSF3, THAP11, LYPD4, PDGFB, KLHL3, SYCE2, PRRT2, POLR2K, RAB3GAP2, SOWAHD, H2BC4, H2BC21, CELA3A, H2AC13, SLA2, HIPK3, NOP53, ZNF439, EVX2, OSER1, HAT1, KDM1B, UBXN7, SERTAD3, GLB1L, HPF1, MAP1LC3B2, SEPTIN6, CDNF, H4C12, MAPK11, USP2, DAZAP2, JKAMP, SLC35F2, HNRNPCL3, SELENOM, SCAMP4, KCNG1, FOXO3B, CLEC2D, ZNF678, ATG4D, ARHGAP40, SHOX, B3GNT9, DCC, CCDC194, LYST, C22orf23, SNTA1, CRLF1, RBMS2, AKR1C3, RPS11, MECOM, WDR38, ATG101, CRIPT, WFDC3, CDC42EP5, FOSB, SPAG17, CD37, C19orf18, AIFM3, ZSCAN5B, LRRN4, F8A3, LRRK1, GTF2IRD2, THAP1, IGF2, GADD45B, RNF145, MSL2, POTEM, RLIM, SH3BGRL3, H3-5, ZNF578, DNMT1, NOTUM, HAS3, TSPO, CCDC175, GPR143, MAST3, OVOL3, VSIG10L, CKM, SASS6, CYP2D6, NKX2-2, PRKCG, GPHA2, SKOR2, RFESD, CATIP, SLU7, THBS1, FUT2, TFPT, HCN2, TGIF2LX, POTEJ, C9orf43, ICAM5, PRKD2, MED31, MAPDA, ZNF506, R3HDML, SURF2, LAMTOR3, BLVRB, LILRB3, C19orf73, ATP1A3, ADAM33, BCL7C, ATAD3C, EXOC3L2, GZMM, CACNG7, FBXO27, RSPH10B, FMC1, GFI1, UBTD1, POTEE, EFCAB10, P3R3URF-PIK3R3, SLC8A2, DACT3, TFB2M, DEFB124, PHEX, TOX2, SCYL3, ELFN2, DIRAS1, RASL10A, DDIT3, DYNLL1, FAM43A, TUBB1, RBM15, ACSM2B, HNRNPCL4, GABPA, ZNF597, CIMAP1D, TLDC2, ENY2, BMP6, SLC7A9, UBXN8, RNF152, TP53TG5, AMD1, FAM110D, ELOB, MAK, URGCP-MRPS24, GPATCH3, COPS9, TYMP, PTGDR2, RPL10L, NPM3, KCNJ4, DGKG, PARVG, CWC25, GGT5, CCDC157, SCARF2, SH3BP1, DERL3, ZMAT5, SNAI1, HLA-G, MED26, CHAMP1, PRR36, NSUN6, COX7B, TP53TG3C, COX4I2, SHFL, CENPW, CKS2, C12orf57, ZNF473, C1orf52, PCYT1B, TEX13A, ZP3, CUL2, LGALS7B, PTRH2, CDC26, RASAL3, CA5B, PPEF1, ETV1, CCK, KANTR, DPRX, GPATCH11, DPM3, RNF122, LONP2, SPAG4, MRPL54, UQCC4, CCNB1IP1, CT47B1, NKX6-1, DNLZ, TWNK, GPRIN1, CNN1, TSC22D3, PTP4A1, TUBA3E, SOX15, CSAG2, POP5, H3C12, CNFN, PMM1, GSC, LGALS7, UBXN11, RGPD3, IQCK, PSORS1C1, CGB8, PRTN3, H2BC12, EBF1, RNF11, CTAG1A, GFY, CCER2, MISP3, INO80B, OSCAR, SDE2, ZNF280B, LSM7, SERTAD1, PPIL3, TUBA4B, ZNRD2, OR7C1, TSPEAR, TUBB8B, KRTAP10-4, FOXA3, NSA2, FTCD, CGB1, RAX2, NXPH4, TTC16, ANGPTL6, TMEM167B, LOC128125814, BLOC1S3, CEACAM21, TP53TG3B, SLC16A8, ANKRD34A, EYA2, POFUT2, PNCK, SUPT4H1, ESS2, RPL39, KLK11, TP53TG3E, MICOS13, ELOC, GDF9, NDUFA3, HSPA12B, LRRC75B, ZNF547, OOEP, IL17C, DPPA5, MAMSTR, CNOT6L, DAAM2, SYNJ1, MSRA, UBE2L5, KRTAP10-1, PPP1R15A, CITED1, SLC16A6, MCMDC2, ANGPTL4, POTEG, RPL30, YJU2, WFDC2, CT47C1, SPACA6, SLC27A5, CD79A, PLA2G4C, CGB3, CCNE2, ZNF846, RGPD4, BHLHE22, CD74, ANKRD45, INPP5J, POLR2F, HAS2, TZMP1, MRPS24, MAGEA2B, LMBR1L, CARMIL1, ZNF610, MISFA, DNAAF3, FANCB, CGAS, STX5, ZNF555, UBL5, VCPIP1, LENG1, IFT80, ERH, LOC102723553, CXCL14, TSKS
Column: pbio.3001682.s004.xlsx-deseq_TypeRvsTypeII_dn-Ensembl_Gene_ID
Caption: **S4 Data**  All differentially regulated genes/TEs identified in this study.(XLSX)  Click here for additional data file

Genes (507): TTC16, THBS1, KLHL3, BCL7C, MTFR1, GPATCH11, C1QL4, HLA-G, HCN2, TMEM91, LYPD4, U2AF1L4, HNF1A, ELOC, BLOC1S3, MAST3, BMP6, SEC14L5, LENG1, NPM3, SF3B6, ZSCAN5B, SLC8A2, PLA2G4C, UQCC5, MYOCOS, INO80B, SLC2A4, F8A2, RPL39, GABRP, WFDC2, NOTUM, EPS8L1, GAL3ST1, FTCD, DCC, CNFN, CAMK2N2, TP53TG3C, EYA2, KANTR, ODAD1, H2AC18, LRRN4, ZNF653, SYNJ1, SLC16A8, GPATCH3, EVI5L, HAT1, SERTAD1, MSRA, RASL10A, THAP1, SH3BP1, POFUT2, SHFL, ZNF547, LHB, MISFA, CXCL14, NOX5, OVOL3, LRRC4B, RPL30, HEXIM1, OSCAR, RNF38, FUT2, DKKL1, CCNB1IP1, DDIT3, SOX15, SPAG17, INPP5J, GPR143, SDE2, HSPA12B, CSDC2, COPS9, ZNRD2, LRRC75B, EPN1, NSUN6, GSC, POTEH, SCARF2, RNF152, MAP1LC3B, CGB8, TFPT, UBXN7, POTEJ, OOSP4B, DOP1A, ESS2, ANGPTL6, KLF2, ZNF506, TMEM167B, PPP3R1, TP53TG3E, LGALS7, PTGIR, RNF122, CLEC18C, IQCK, SASS6, LILRB3, POLR2F, AIP, CATIP, PPIL3, GGT5, ABHD2, MAK, SNAI1, OOEP, MED31, NYX, ZNF846, PRKD2, TYMP, IFT80, ENY2, ZNHIT1, DIRAS1, CWC25, CD79A, HPF1, PRTN3, CCDC25, MAP1LC3B2, TGIF2LX, UBL5, KRTAP10-6, POTEG, TP53TG3B, MAPDA, DIO3, PKD1L3, CDNF, BHLHE22, H2BC5, CITED1, FSD1, UQCC4, KCNG1, PPY, ZNF578, FOXN2, SH3BGRL3, SERINC1, HNRNPCL4, ANKAR, AMD1, CCER2, EBF1, CDC42EP5, CHAMP1, NUP155, LSM14B, SCNM1, MRPL54, PDGFB, CABP7, RSPH10B, PTRH2, KCNJ4, TBX1, CGAS, FOXA3, FAM43A, BLVRB, USP2, TRAPPC2B, RNF145, JKAMP, SLC16A6, NOP53, CRLF1, DYNLL1, CCDC157, GABPA, ACRBP, KCNN1, UBXN8, KDM3A, ZNF721, C19orf73, NGDN, IL3RA, SNU13, RIT1, MED11, CGB1, KRTAP10-10, ZNF479, AIFM3, TAF1L, TSPEAR, CCDC175, KRTAP10-4, SCUBE1, SCAMP4, NBPF1, DERL3, YJU2, CEACAM21, RBMS2, CCNE2, LGALS1, PTP4A1, RGPD3, EEF1E1, NSA2, CD74, SUPT4H1, CA5B, PRR36, CNOT6L, SLC27A5, NR0B2, THAP11, DAZAP2, ZNF716, MED26, OSER1, PDZD4, KLK11, H2AC13, UBXN11, HIPK3, POTEE, NXPH4, ATP1A3, C6orf52, C12orf57, SLC7A9, PLAUR, ANKRD34A, P2RY8, EPHX1, TTC9B, GNPDA2, RNF11, EXOC3L2, ZNF354C, RELB, DPPA3, PRKCG, KLK14, LYST, SIAH1, SSC5D, UBOX5, ACSM2B, VSIG10L, TUBA4B, DACT3, GFY, CT47B1, CD37, GPR50, DBP, TEX13A, HSD17B14, MFNG, EFCAB10, FUT5, ETV1, PHF5A, TMEM150B, ARHGAP40, VSTM2L, CAPS, KCNE5, ERH, TP53TG3F, CDC26, CCL25, EVX2, SEPTIN6, CARMIL1, C1orf52, PRRG2, LONP2, LAMTOR3, NKX6-1, TRIM73, RPL10L, CACNG7, SYN2, H2BC21, H3-5, RASAL3, PROSER3, POTEI, TUBB1, SOWAHD, SURF2, MCMDC2, HAS2, SHOX, F8A3, PROSER1, TSKS, ANAPC10, TP53TG5, IL17C, ZNF610, NDUFA3, CFP, KDM1B, CNBD2, ARL4D, MAPK11, ATCAY, SIRPA, FBXO27, WDR38, MAGEB17, COX4I2, NANOGNB, ZNF555, PPEF1, NKX2-2, TNFRSF1B, SLA2, CYP2D6, CNN1, LGALS7B, RAB3GAP2, RTN2, ZNF439, BCAS4, VCPIP1, RASIP1, GZMM, SYNE4, IGF2, DPM3, ELOB, AKR1C3, SLC35F2, NBPF20, CTAG1A, PRRT2, OR7C1, C22orf23, CUL2, GTF2IRD2, ANGPTL4, CKS2, MIXL1, WFDC3, MAGOH, ELFN2, ADAM33, MAMSTR, H2AC16, URGCP-MRPS24, HNRNPCL3, LSM7, CCDC194, TIMM10, TLDC2, DPRX, DNMT1, TUBG2, MSL2, H4C12, ZP3, PNCK, H3C11, BZW1, PSORS1C1, CIMAP1D, TOX2, YPEL5, TUBB8, ZNF280C, ICAM5, PPP1R15A, SEC14L1, RASSF3, GPRIN1, ATG101, POLR2K, POTEM, ZNF830, MCM9, PHEX, SPAG4, PLVAP, HAS3, RFESD, TSC22D3, H2AC19, FOXO3B, STX5, TUBA3E, GADD45B, B3GNT9, FAM86B1, TAF5, RPS11, BRSK1, GLB1L, PMM1, TZMP1, RSF1, MECOM, SCYL3, FAM89A, TWNK, ZMAT5, FMC1, PTTG1, DAAM2, DNAL1, SLU7, MICOS13, SLC17A9, CCNQ, PARVG, UBE2L5, BAG4, CLEC2D, ARHGAP33, INKA1, SPACA6, DGKG, CENPW, ATG4D, DPPA5, CTAG1B, H2BC12, CSAG2, DNAJB1, FAM110D, CGB3, ZNF597, CKM, C19orf18, MISP3, SNTA1, H3C12, BCL10, MAGEA2B, DNAAF3, GFI1, COX7B, CRIPT, ZNF473, KRTAP10-1, KLK6, PCYT1B, ZNF678, RLIM, CELA3A, RAX2, TMEM59L, TSPO, ERFL, TFB2M, ZNF157, ZNG1F, TP53TG3D, CCK, SKOR2, R3HDML, MCHR1, SYCE2, RGPD4, FOSB, KCNA7, TUBB8B, ATAD3C, FAM78B, ARMC2, POP5, JAM2, ANKRD45, GDF9, PTGDR2, NT5M, C9orf43, CGB5, LRRK1, DEFB124, LMBR1L, FANCB, MRPS24, SELENOM, DNLZ, SLC3A1, FSD2, UBTD1, ZNF280B, SERTAD3, ZNF652, TSLIG1, GPHA2, TP53TG3, RBM15
Column: pbio.3001682.s004.xlsx-deseq_TypeRvsTypeII_dn-Gene_TE_Symbol
Caption: **S4 Data**  All differentially regulated genes/TEs identified in this study.(XLSX)  Click here for additional data file

Genes (787): TPM4, PYGL, COX7C, SLC23A2, FGFBP2, TTLL10, AIF1L, TXNL4A, IL32, TAP1, CCNY, TMPRSS2, ZNRF3, SV2C, TET2, PLEKHA1, ATP7B, RTKN, TEAD1, GJA1, HAVCR1, GALNT10, TUBB4A, NDUFB2, EDA2R, URAD, SLC8B1, SCP2, ELF4, TACO1, UNC45A, ANTKMT, PLEKHH1, METTL8, S100A16, AIMP1, NICOL1, KCTD3, PGK1, ATP5PO, PLPP3, TLCD4, CITED4, RGCC, PRCP, KCNK6, SMAD7, CAPN1, SUSD2, ZBTB7A, KRT19, DHCR24, SELENOP, ATP5MF, GALE, PRDX2, IQSEC2, LRFN1, PFKL, PCDH1, UBASH3B, OGFRL1, PROS1, ACSL3, PRIM1, FKBP3, POLR2H, ATP6V0A4, SPTLC2, MRPS26, PHKA1, ZNF787, TRIM8, FDPS, CPVL, ELF3, TP53RK, CNN3, ZFY, ACADM, ZC3HAV1, STIMATE-MUSTN1, ADTRP, LIPH, P2RY6, AMT, ITGB7, COL18A1, CLCN7, FAHD1, MYH9, SMPDL3A, TSR3, ACBD6, MRPS27, NADK, LAMA1, WNT7B, DEGS1, ZFYVE21, TSPAN15, EGFL8, UGCG, CCNH, CCR7, TSPAN3, CALD1, SCPEP1, DACT2, WIPF3, TMEM37, DDTL, GPHN, VRK2, ATP5F1C, EZR, SMIM5, PKIG, NHERF1, ZNF740, HEBP2, GFUS, FZD5, HAPLN1, TACSTD2, SLC15A2, SEMA6B, ONECUT3, SELENOO, CNPY2, GRIN3B, PBK, CLNS1A, CILK1, HEMK1, SLC25A15, DTWD1, HOXB4, PGGHG, MRPS5, SNAP23, PEMT, SLC1A3, PPA2, SLCO2B1, FAM162A, SLC4A11, PANX2, MGST3, SNX2, CACHD1, ARHGAP42, EXOSC8, USF2, PDCD5, TMEM170A, SLC7A4, RMDN1, DSP, CLDN4, RNASEH2B, PTPRF, SLC38A1, SPRYD7, PLTP, KRT18, NEURL2, UBE2J1, YDJC, RHOU, CDYL, PLSCR1, PTGR1, MTHFD1L, CRIP1, CASK, MYO19, REEP3, VGLL1, ZNF780B, ARL6IP4, IFITM1, HPN, GATD3, LARGE2, PPP1R14A, YARS1, PITPNC1, SHISA5, FBP1, UBAC2, RBMS1, IL6ST, MYL5, TMEM259, HDDC3, LRP3, AKR1A1, SEC11C, RIMBP3B, DCTN2, TSPAN6, PIR, LRFN4, TENM3, ARRDC4, AASDHPPT, SOX6, SYK, GNG10, ATP6V1C2, LYN, APLP2, RBM47, NT5DC1, NEMF, RGS13, BPNT2, AK4, G6PC3, ECHS1, FGF13, S100A14, PPFIBP2, MS4A15, STIMATE, FAM185A, LACTB2, SPINT2, UTRN, ITFG1, CTSE, SP6, RND2, GCSH, MAPK14, NOTO, TMEM147, NDUFV1, NMU, PDGFA, INAVA, CD55, PPP1R9A, DNMT3B, MANBA, ATP6V1B1, SLX1B, HINT3, FABP3, PPT2, STARD10, RHOC, DCTN6, NPPB, PI16, TBCK, RNF39, GJA5, SPINT1, KHDRBS3, VAV2, ATP5F1B, NDUFA9, DENND4B, S100A13, ANXA3, WWC1, TPI1, SLC37A1, MTFP1, AHCYL1, B4GAT1, MMAB, FRMPD3, SLC12A3, UCHL3, E2F3, HIKESHI, GJD3, PDCD2, PORCN, ANXA11, TMEM45B, TCF12, COX5A, TXNRD1, TAGLN2, ZNF625, HSPD1, SLC25A1, SLC4A1, LRPAP1, MDH1, QARS1, GULP1, CLCC1, TM7SF3, TET1, SLX1A, DLAT, DNM1L, YBX3, LASP1, SLC44A1, CYP2S1, PALM2AKAP2, SP5, TRPM2, HMGN3, KRT8, KANK4, MEX3D, CD24, CD22, PTGES, SLC27A2, ST20-MTHFS, SNX17, APELA, MYCT1, TST, RNFT2, MPST, PRKX, RNF166, HSP90AB1, PI4KA, SLC7A2, FAM156B, MXRA7, PRSS8, APOE, BOLA3, FXN, ATP5F1A, PRDX1, ARHGAP8, PHACTR2, HEATR5A, TFCP2L1, ST6GALNAC1, APPL1, NHSL2, SACK1D, HAVCR2, DHFR, HPDL, SULT1A1, ZKSCAN3, TNS3, REEP1, DDIT4L, ITM2B, CRIPTO, CNDP2, TDG, CTSC, MTHFS, MBNL3, PTPRU, SCARA3, KIF21A, NSMAF, SMAD5, CLDN7, PKP2, ERLEC1, GPX2, PRELID3B, ATP6AP1, ATP5PB, ACKR3, SMIM32, TLE3, LRRC25, RARS1, MDH2, SEMA6A, SFT2D2, ALOX5, H4C3, COX11, CNNM3, NBPF19, LSM6, CAPN2, HSPB8, TPM1, UBXN2B, SRXN1, ERBB2, SEMA6D, PRODH, VPS13C, XAGE2, H1-10, SPARC, LPCAT3, FDX1, SEC63, BRCC3, HAPLN4, OGFR, COLEC12, ATP11C, TSPAN33, EVA1B, ACP3, ENC1, PGRMC1, GTF2H2, CEACAM1, FUT1, FABP5, ALDH2, RET, RGS9, LDHB, MAGEA9, GSTO1, C19orf33, NIT2, SLC16A2, ANXA6, AHNAK, NDUFS4, EPB41L1, GSTP1, XPA, ESRRB, FKBP1A, SPTSSA, LOC102724023, KLRG2, TMEM165, ZNF750, TCEAL8, NMI, SUCLG1, MAG, SUCLG2, GSTZ1, ZBTB25, COL4A2, FECH, ACOXL, TULP4, SCGB3A2, C6orf132, TMTC4, TUBB6, NFE2L2, HSPE1, GDPD5, EPRS1, ATP6V0D2, PLP2, SH3RF2, OXT, PRDX6, ANPEP, DNAJC6, AP3D1, LPO, VPS33A, EHD4, APOOL, PDCL2, NQO2, STS, FLNB, C1R, PHIP, ENPEP, CYC1, SAPCD2, RERE, PIGO, UCHL5, PWWP3A, RNF222, CHMP4A, LZTR1, ENTPD6, TMED4, FXYD5, FRAS1, DUSP9, ZMIZ1, PFAS, CLIC1, NLRP7, SOX4, FAM3C, MORC4, FIGNL2, ABCB10, HSP90B1, PLPP1, GAPDH, MOB3B, CLDN10, IER2, HSD17B1, ARPC1B, IFITM2, TMEM191B, ATP6V1A, IARS1, CKB, IFITM3, PPIC, FAF1, RAB15, PLXNA2, ACE2, FBXO22, ME2, RAP1A, RFLNB, SETD3, SH3GLB2, KLF6, FAM120A, BACE2, GATAD1, F2RL1, MARCKS, ZC3H7B, MPV17L, DARS1, MYL12A, MACROH2A1, NDUFS6, TAX1BP3, NDUFS5, RNF26, MX1, PMP22, FOXRED1, DNAJC25-GNG10, CATSPERH, CHDH, RCN2, PATJ, DEPP1, WASHC1, ACADVL, MAPKAPK3, DNMT3L, MPZL1, TCERG1L, S100A10, CAPG, CD53, CAPZA2, UQCC6, RAB18, SPIN4, MBOAT1, TXNRD2, GPRC5A, REX1BD, RER1, ABHD17C, PDXK, LRRC58, ATP5F1D, SLC35B4, GLIPR2, CCDC125, LOC102724560, HAUS1, MRPS31, ADI1, CNIH4, SLC37A4, FKBP9, MARVELD2, NLRP2B, COA3, TMEM120A, TLE1, FASN, ALG14, SMC6, RAB31, PRSS23, SRD5A3, GCNT2, FILIP1, RBBP8NL, CHCHD4, ZNF316, LAMC1, ANXA8L1, JTB, PDLIM1, FZD8, HPGD, APOC3, TMEM191C, KRT7, IPO5, BCAT1, HCLS1, NDC80, MAGEA9B, MMACHC, COQ5, PCDH17, ALPL, SLC17A5, CYP26A1, ZNF780A, CEBPA, NDUFA5, FASTKD1, SURF1, VAMP8, PROM1, SLC44A2, AGER, FOXC1, CISD3, ZDHHC20, RHOV, ACTB, PPP1R3F, SARS2, TRIM17, SUN2, CIAO2A, LETM1, GLDC, STON2, TLCD4-RWDD3, IDH1, EIF2B5, ADK, VARS1, CDX1, MGLL, ANXA8, MAN2B1, CDCA7, FAM50A, NNAT, AMMECR1, ABCB8, AIRE, ZNF165, SLC2A1, RDH11, P2RX6, OLFML3, MICOS10, SMAP1, FBXO9, SPART, CTSA, HORMAD1, B3GAT2, BIN1, ACAA2, TUBB, SLC39A4, AKAP12, RNPEP, EI24, IFI16, ANKRD33B, TXNDC12, MIOS, HADHB, EGFLAM, CTSL, GK5, ALDH3A2, EGLN3, RAB3B, DNAJC19, CCDC32, UQCR11, SUN3, B4GALT5, PLEKHA8, PERP, CTBP1, FUCA2, ZSWIM7, ABHD4, DEPDC1, UPK3BL1, MGAT3, TRIM2, HDAC7, TMEM258, AGL, PCLAF, WNT6, MRPL10, GBA1, ARMC10, MAIP1, RYK, SOWAHA, ABRACL, GDE1, SLC20A2, ZFYVE28, LIF, BLMH, MAP3K8, COMMD4, PAICS, CSF2RA, TLCD1, MCUR1, GDPD2, QPRT, COBL, MAP4K4, SLC6A19, GCLM, VPS29, ANXA2, PYGB, UQCRHL, PGM2, REEP5, ITGB3BP, CSTB, ABCG2, PLBD1, CITED2, ZNF440, DLX5, GATA3, UPP1, KGD4, LARS1, CBS, CYP11A1, CDK6, IBTK, MAGEC1, LSM4, CD320, SRSF8, ZC3H12B, LRP2, UGP2, SLC30A2, MRPS10, CNR2, TMEM14C, RAB11FIP4, CCDC152, AFG3L2, TMEM106B, AKR7A2, TKT, PPID, FOLR1, F3, DDRGK1, ENOSF1, NID1, ENOX2, SOX17, SNX24, TJP2, RCN1, PCBD2, PRR5-ARHGAP8, DYNC1H1, CD81, SERPINB6, ABHD12, FLVCR1, CA2, GNPDA1, AADACL3, TRIM51, RIMBP3
Column: pbio.3001682.s004.xlsx-deseq_TypeRvsTypeII_up-Ensembl_Gene_ID
Caption: **S4 Data**  All differentially regulated genes/TEs identified in this study.(XLSX)  Click here for additional data file

Genes (786): FUT1, ONECUT3, SRSF8, UTRN, ATP5PO, PROS1, FILIP1, MARCKS, AFG3L2, STARD10, STIMATE, HEMK1, APOC3, MRPS26, ATP6V0A4, FAM156B, FAF1, CNIH4, GALE, VPS13C, MRPS31, ATP6V0D2, ACOXL, SP5, PDCD5, DNMT3B, SOX17, FASTKD1, LRFN1, FAHD1, PHACTR2, SV2C, CACHD1, NLRP7, TXNRD1, GATA3, SOWAHA, MMACHC, POLR2H, CNN3, HAPLN4, GNG10, EHD4, LRFN4, KGD4, RIMBP3B, AKAP12, PRDX6, FLNB, AK4, SMC6, CHCHD4, PRIM1, AP3D1, UQCRHL, AHNAK, GATD3, ANPEP, SLC8B1, EGFLAM, HAVCR2, DCTN2, PGK1, UNC45A, MGAT3, CDCA7, ESRRB, ZNF440, MTHFD1L, FOXC1, GJD3, MS4A15, SUCLG2, ZFYVE28, LRPAP1, ZNF750, PGGHG, TTLL10, ANXA11, LAMC1, HDDC3, PRODH, FRAS1, ATP5F1D, PTGES, LRRC25, VPS33A, TST, DUSP9, HINT3, HCLS1, HAUS1, TFCP2L1, NEURL2, BOLA3, CD320, SCP2, C19orf33, SELENOP, ME2, DEPDC1, ERBB2, NQO2, ABHD17C, COL18A1, FKBP1A, UBE2J1, SPTSSA, SELENOO, LACTB2, RHOU, ACAA2, RNFT2, ARL6IP4, CCR7, ATP5F1B, OGFRL1, ENTPD6, TRIM2, ATP6AP1, CAPG, PHKA1, SOX6, HDAC7, HEATR5A, HAPLN1, TMPRSS2, CNNM3, TM7SF3, SLC16A2, AGL, PDXK, ZNF625, ATP6V1A, FDX1, MICOS10, UCHL5, GK5, FABP5, NIT2, TLCD1, PLEKHH1, ZC3HAV1, DHCR24, KANK4, SRXN1, SPRYD7, RBMS1, RGCC, TUBB6, TEAD1, KIF21A, ARHGAP8, ANXA3, ITGB7, NHERF1, GPHN, TMED4, ZSWIM7, FBXO22, ACP3, TJP2, ZNRF3, XPA, DLX5, KRT19, PITPNC1, WASHC1, KRT8, ANXA6, ABRACL, CCDC125, CLDN10, SLC37A1, SEC63, RAB15, UBASH3B, F2RL1, LSM4, SAPCD2, TXNRD2, MEX3D, TXNL4A, SYK, PPFIBP2, TRPM2, IARS1, UCHL3, NEMF, SLC7A4, AHCYL1, PRDX1, CTSA, RDH11, RERE, PLXNA2, ABHD12, AASDHPPT, COLEC12, PPID, MDH2, DNAJC6, GCNT2, HPDL, MORC4, LRP3, CSF2RA, S100A13, PIGO, LDHB, KRT18, CA2, TCEAL8, SACK1D, NBPF19, FAM120A, SCPEP1, PWWP3A, RBM47, TSPAN33, AIRE, TLCD4, TACSTD2, CD24, AIMP1, FBP1, RNASEH2B, ARRDC4, RMDN1, DLAT, TUBB, TSR3, PANX2, NDC80, PDCL2, SLC12A3, CLCN7, BPNT2, EDA2R, ABCG2, LPO, TPM4, IPO5, FKBP3, HORMAD1, ERLEC1, PBK, CYP26A1, ANKRD33B, ZNF165, TSPAN15, BACE2, PRDX2, CD55, TULP4, BCAT1, MAIP1, BIN1, SUN3, DEGS1, SFT2D2, MGLL, LETM1, TMEM106B, UQCC6, RAB31, ACKR3, TMEM170A, IBTK, CEACAM1, NDUFB2, DNAJC19, TNS3, HIKESHI, CCDC32, TMEM120A, GATAD1, NDUFS6, TENM3, CTSL, CD22, SLC44A2, LAMA1, NDUFS5, USF2, SNX17, URAD, QPRT, ZNF740, ABHD4, STON2, CLDN4, SLX1B, COX5A, ADK, MYCT1, SH3RF2, CNPY2, SNAP23, RHOV, CITED2, FOXRED1, LARS1, SEMA6D, HOXB4, ANXA2, GDE1, TMEM147, UPP1, INAVA, MX1, ATP6V1B1, PLBD1, LASP1, PCDH17, CYP2S1, OGFR, SH3GLB2, SERPINB6, PEMT, MAN2B1, SLC35B4, SRD5A3, UBAC2, SETD3, MACROH2A1, LYN, CDYL, GPRC5A, YDJC, ACBD6, TET1, ACADVL, TRIM51, ALG14, TMEM191B, SOD2, HPN, REEP3, CYP11A1, B4GAT1, GFUS, ANTKMT, HEBP2, MAGEA9, CALD1, PRR5-ARHGAP8, ADTRP, B4GALT5, CLCC1, FXN, PRCP, RGS9, SLC25A15, APOOL, FDPS, RNF39, DDTL, CD53, PGM2, TMEM37, RCN2, PI16, HSP90AB1, PDGFA, TDG, SPINT2, EPB41L1, SLC7A2, PRSS23, MRPS27, DSP, DNAJC25-GNG10, FGF13, RHOC, IDH1, CRIP1, ADI1, ENOSF1, SUSD2, CHMP4A, AMMECR1, TLE3, MMAB, DDRGK1, FXYD5, RER1, PRKX, CD81, DHFR, NDUFS4, SLC15A2, NLRP2B, MTFP1, RNF166, ALDH2, SLC1A3, SPTLC2, CDK6, RAB3B, PKP2, SLC20A2, TAGLN2, IL6ST, P2RX6, ZDHHC20, DTWD1, GJA1, DACT2, MRPS10, SLCO2B1, UQCR11, ATP5F1A, GJA5, ZNF316, ACTB, HSP90B1, SPINT1, HPGD, SULT1A1, KLF6, EVA1B, IFITM2, E2F3, HSPB8, RYK, GSTZ1, NOTO, LOC102724023, ZC3H12B, ZNF780B, EZR, C1R, PALM2AKAP2, COA3, IFITM1, DEPP1, PCLAF, MARVELD2, PAICS, TPI1, MYH9, TPM1, CIAO2A, PLTP, VAV2, DYNC1H1, CLDN7, CCNH, RNF222, CAPZA2, P2RY6, AKR1A1, TMTC4, PFAS, LRP2, ALPL, CILK1, PCBD2, PTPRF, CAPN2, PLEKHA8, ATP5F1C, COL4A2, ST20-MTHFS, TKT, C6orf132, EGFL8, MRPS5, REEP1, PROM1, MGST3, TMEM191C, LARGE2, LIPH, TET2, IFITM3, MOB3B, ZMIZ1, LRRC58, ZC3H7B, VPS29, MYO19, NID1, PLPP3, MANBA, ZNF780A, FBXO9, AMT, GPX2, PERP, OXT, PLEKHA1, SUN2, FAM162A, CBS, RGS13, VAMP8, LZTR1, KCNK6, EPRS1, FAM3C, TRIM17, NHSL2, RAP1A, JTB, CLIC1, SLC25A1, DARS1, ARMC10, NSMAF, ENC1, REX1BD, PLSCR1, ENOX2, SMAD5, CYC1, NNAT, GLDC, SMPDL3A, KCTD3, TRIM8, PPT2, GLIPR2, TUBB4A, SARS2, KLRG2, CLNS1A, MPV17L, FECH, G6PC3, METTL8, APELA, ITM2B, ARHGAP42, GCLM, WIPF3, B3GAT2, PGRMC1, ELF3, DENND4B, CCNY, FZD5, SEC11C, TSPAN6, NICOL1, NDUFV1, STIMATE-MUSTN1, COQ5, NMU, TAX1BP3, FABP3, TSPAN3, VRK2, SMIM5, GDPD2, UGCG, GSTP1, ABCB8, HAVCR1, EI24, ACE2, UGP2, MPST, PTPRU, SMAD7, FOLR1, CISD3, VGLL1, RNPEP, TMEM259, SOX4, FLVCR1, IFI16, EGLN3, MCUR1, FZD8, CRIPTO, FKBP9, DNM1L, MTHFS, ELF4, APOE, WNT7B, NDUFA5, APPL1, PPP1R3F, PPP1R9A, CEBPA, H1-10, TCF12, MAP3K8, TMEM165, DDIT4L, SPARC, IL32, ITGB3BP, PIR, NADK, RAB18, HSD17B1, SLC23A2, LSM6, RARS1, KRT7, SURF1, PRSS8, SLC2A1, MXRA7, AADACL3, ZFYVE21, SCGB3A2, SLC38A1, HMGN3, GTF2H2, MBOAT1, SEMA6B, SLC27A2, CAPN1, COX11, GRIN3B, SLC39A4, PI4KA, SPIN4, SUCLG1, PTGR1, ATP6V1C2, EIF2B5, CTSE, IER2, SEMA6A, SNX2, ACSL3, MBNL3, HADHB, PLP2, ARPC1B, RCN1, PRELID3B, PMP22, ANXA8L1, FRMPD3, MAPKAPK3, CNDP2, CKB, OLFML3, ZKSCAN3, RFLNB, S100A16, TAP1, NDUFA9, GCSH, AKR7A2, SLC6A19, FASN, YARS1, SLC37A4, CPVL, RND2, ALDH3A2, CASK, RBBP8NL, ZNF787, ATP5MF, CHDH, TXNDC12, GBA1, COMMD4, NT5DC1, PHIP, MYL12A, COX7C, MAP4K4, CNR2, GULP1, RIMBP3, TLE1, PLPP1, CTBP1, AIF1L, GNPDA1, SNX24, PFKL, SLX1A, MRPL10, AGER, ZFY, COBL, SMAP1, ALOX5, ATP7B, SLC4A1, REEP5, GALNT10, S100A14, HSPD1, RET, FUCA2, WNT6, TMEM258, MDH1, CCDC152, APLP2, WWC1, TCERG1L, RAB11FIP4, KHDRBS3, TP53RK, H4C3, GSTO1, PPA2, S100A10, MAG, CATSPERH, SLC44A1, ANXA8, TBCK, PYGL, ZBTB7A, FAM185A, PYGB, HSPE1, SHISA5, MAGEC1, PATJ, PDCD2, RTKN, PDLIM1, MYL5, ATP11C, ST6GALNAC1, NPPB, STS, YBX3, ENPEP, CDX1, PPIC, MAGEA9B, DCTN6, SLC30A2, UPK3BL1, TLCD4-RWDD3, ACADM, DNMT3L, LPCAT3, TMEM45B, NFE2L2, TMEM14C, SCARA3, NMI, EXOSC8, IQSEC2, MIOS, CSTB, ABCB10, FGFBP2, VARS1, F3, PKIG, GAPDH, BLMH, FAM50A, CTSC, LIF, PORCN, XAGE2, SLC17A5, SMIM32, FIGNL2, BRCC3, ATP5PB, GDPD5, SPART, SP6, PCDH1, ITFG1, MPZL1, RNF26, ZBTB25, PPP1R14A, TACO1, MAPK14, SLC4A11, ECHS1, UBXN2B, CITED4
Column: pbio.3001682.s004.xlsx-deseq_TypeRvsTypeII_up-Gene_TE_Symbol
Caption: **S4 Data**  All differentially regulated genes/TEs identified in this study.(XLSX)  Click here for additional data file

Genes (1040): KRABD1, ZNF268, POLR2H, RPL9, POFUT2, ITPA, RPL35, WDR45, RPS12, SREK1IP1, PEA15, LLPH, SAT1, FMC1, RPL23A, RNF145, MRPL33, NTN5, C9orf40, PIERCE2, SEM1, RNF152, AFMID, ACRBP, C1orf52, SMDT1, NPAT, MPC1L, PHPT1, PAPOLA, ELOC, GAGE12H, PPP2R3B, H2BC18, ZC3H12D, CAMTA1, RPS7, ZNG1C, H3C11, MAD2L2, BRDT, SH3BGRL3, PRRG2, AKT1S1, UTP3, C1D, PGLYRP2, RAD51C, TMEM35B, NSA2, PPDPF, RPL19, HMX3, NDUFC1, CAPNS1, GIP, UQCC5, KCNG2, MTCP1, C9orf43, UXT, ZNF479, RPL39, NDUFA12, CDK19, DKKL1, FMR1, HPCA, FAM89B, PIGH, RPS27L, TRAPPC6B, DPPA5, DUT, GRK4, CT47A7, MRPS21, C1QTNF5, ZNF593OS, GSK3A, RPL18, ZSCAN1, LIM2, CCDC157, MYOCOS, FANCB, CHCHD10, SOX2, LGALS7B, GDF1, ROMO1, MAZ, ANKRD45, NOPCHAP1, CLDND2, RPA3, GAGE12F, TATDN1, TMEM216, ZGLP1, REC8, MYL6B, KHDC1L, CISD1, NOP10, EMP3, GAGE13, AAMDC, ANGPTL6, NUDT6, NPIPA2, H2AC20, H2AC8, CHST7, CHRNB2, MAP1LC3B2, OST4, R3HDML, SMIM19, PTGDR2, EEF1E1, PUS3, NHP2, OR7C1, ZNF143, PEX11G, DNAL1, SRP19, CLEC18C, PPTC7, SNAPIN, MDP1, TTLL1, CDC34, UBE2S, MECOM, INO80B, PHKG1, NUDT16L1, XAGE5, S100A10, RABIF, RING1, LOC102723553, COX16, UBE2E1, TSPY9, C2orf68, RPL13A, NAA38, ANKRD34A, ARL8A, TUBA3E, SKOR2, MRPL36, PIGF, YPEL5, PAQR5, NDUFB4, RPAIN, ZRSR2, C15orf61, LYSMD1, GGTLC1, RBMX2, TMSB15B, RARS2, NPIPA7, URGCP-MRPS24, GNG5, NDUFS4, CENPW, SPAG4, SELENOM, TMA7, ORMDL2, PPIG, NSUN6, MSX1, CTRB2, HSPE1, CENPA, CGB1, PEAK3, GPRIN1, SNRPE, SMYD2, DMAC1, POTEH, DNAJB2, TFAP2C, EMC9, LIAS, UQCC2, VCY, MT1M, NIFK, GAGE12G, CNBD2, HNRNPAB, FOXP3, ORMDL3, SLC35B1, CHURC1, POLR2F, EBPL, GSTM3, QTGAL, PIN4, UBXN8, PGAM4, C19orf84, CDIN1, SLC25A6, DNLZ, AGBL5, AASDH, SLU7, FIS1, ARHGAP33, ERCC8, KPNA4, H2BC13, LOC122526780, ARL10, NPIPA3, RPL7, RPL36, U2AF1L4, DCAF4L1, NPIPB6, HDGFL2, MLEC, TSACC, RNF5, ATP5IF1, HOXB2, LRP12, RPS15, TENT4B, NMB, TIMM8A, KCNN1, RGPD4, KANTR, NANOGNB, BCL6, RBPMS, SMIM13, CIMIP2A, GTF2A2, CLK1, COX6B1, CTAG1B, P3R3URF-PIK3R3, DYNLT1, YBX2, RPS19, PIK3C3, KCNF1, CT47A12, PPP3R1, LYPD4, SYCN, RPS25, UBE2B, TOMM7, DYNLL1, COA6, CENATAC, GFI1, TP53TG3B, AKT3, DPCD, ORMDL1, CSNK2B, GRIK5, LSM6, SNRNP70, GAGE10, DMKN, TMEM140, H2BC21, LSM3, CD74, ESX1, H2AC17, PNRC1, EIF3K, DPRX, CKS2, COX7B2, LENG1, LARP6, GDF9, CLC, COA5, MCMDC2, MOV10L1, SPRY2, HDGFL1, SNRPD2, GGN, MT1G, COX7B, GZMM, TMEM138, ZNF628, MIEN1, POMZP3, TMEM101, FBXO27, ZBTB10, TSR3, IRF2BP1, RPS11, TMEM167B, H4C9, ADNP, ZMAT5, KRT10, SOD1, TGFBR3L, RPL36AL, FOXA3, TRMT6, H2AB1, ZNF674, MORN2, SRP9, SLC2A4, CGB8, NDUFAF8, ERH, TEX30, TMEM160, SPTSSA, NKX6-1, BRI3, REP15, VCY1B, ZNRD2, PARP2, NME7, COMMD6, SLC1A6, ZIC5, EXOC3L2, MRPL17, FXYD4, PRPH, RPL31, SF3A2, FAM43A, GOSR1, CTAG2, AP4S1, TLE4, WDR86, FUNDC2, TTF1, POLR2K, TMEM11, COX4I1, POP5, ZNG1E, MMP24OS, FGF18, COX14, NDUFA1, PPP1R14B, CHURC1-FNTB, AIP, JKAMP, ATOX1, PPP2R5D, ACBD3, TCL1B, PSMB3, PLAUR, TP53TG3, DNAJC24, MGST1, C1orf122, MGST2, NXPH4, RAB40AL, MZT2A, FAM78B, NPIPB8, PPP1R42, SLC17A7, MED26, LAMTOR3, RPS16, NUDT5, CCK, CDH22, WDR38, H3-5, CTU1, TLK1, ALG5, NDUFB1, RMND5B, HOXB8, LGALS4, TEN1, KLK11, COX6A1, TOMM5, COPS9, MCHR1, TYMP, UQCRHL, COPRS, C10orf95, TP53TG3C, SSB, H2BC12L, NDUFB8, RTN2, SSH2, RPL8, SEC61B, OLIG1, RAB4B, SRRD, MED31, PGRMC2, GPR50, SHC2, TGS1, TSPY3, TTC9B, CFAP53, POLR2L, GAGE2A, TZMP1, H3C12, CUL2, NDUFA11, UBE2V2, LAMTOR2, DPPA2, PAFAH1B1, CDC26, RPL18A, EIF5AL1, POLR2J, TRIM39-RPP21, RBMS2, CBX7, GSC, TIMM8B, SF3B6, H2BC17, H4C12, CHRNB1, NDUFS8, ATP5ME, IRF2BPL, HSD17B6, C22orf23, FOXO3B, ANO8, RP9, ANGPTL4, RPL36A, SWI5, PILRA, RPS10-NUDT3, LAMP1, ODAD3, NGDN, RPL37A, HYLS1, RPL34, ATP6V1F, LOC128125814, SYPL1, CXCL14, MTFR1, TSC22D3, TSPY10, FSD2, PPP1CC, CT47A8, PRR36, MN1, LDAF1, KCNB1, ATP5MJ, MBD2, PRPF19, RASIP1, PPM1N, TPGS1, APCDD1L, VCF2, EIF3F, KLK12, PHF5A, TSPY4, TMEM238, HOXB13, POLE4, DCAF12L1, RPP40, NPB, SERF1A, RPS26, C12orf57, NDUFA13, DPM3, MAP1LC3B, RRAS, NUDT1, MAP4K1, ANAPC10, GAGE1, FGF2, COX4I2, HOXC9, RPL10L, C19orf81, MRLN, MTX1, CIMAP1D, FUT5, SURF2, TMEM74B, TUBB8, CT47A6, TNFRSF1B, GAGE12E, CPEB3, SPINK1, PHOX2B, TMEM200C, CDNF, BCS1L, GDF11, KLK2, GAL3ST1, TMEM147, H1-10, RPL37, PSMB6, H2AC7, MRPL55, RPL39L, CYP20A1, TSPO, C1orf54, ZNF669, KLK9, TTC9C, ZSCAN18, PAGE1, SAA1, H2BC6, SNURF, TRIR, CPXM1, SARAF, CATSPERZ, CYP27B1, SSC5D, RPL28, ABHD1, RPS24, ZNF678, RPS2, DUXA, APOA2, CBX4, AKR1C3, PAFAH1B3, LILRA4, LAGE3, RBX1, ABHD17A, RAB22A, CT47C1, FAM110D, LYSET, RFESD, SYN2, SETD6, PLA2G4C, NPIPA8, H2AC14, JUND, GGT5, EPHX1, SON, FKBP2, SHISA7, SNX32, GMPR2, KRABD2, PMEPA1, RPS29, H2BC9, CYP2D6, RPA2, MICOS13, TBCA, REPS2, AKAP8L, CAPN13, SOAT2, RPL23, PRTN3, CNFN, PRRG3, CT47A9, VCPIP1, SMG9, C12orf60, PPIL3, SYCE2, PPP3CA, ATP5MG, SLC27A5, NACA2, AKAP17A, TMEM126A, RAPH1, KCNA7, H2AC16, RNF181, LSM7, ATP5MK, DGUOK, IMMP1L, IL17D, ARL14EP, SCUBE1, BAZ2B, SLC25A53, CCER2, TXNL4B, BHLHE22, ZCRB1, CECR2, OOSP4B, CTAG1A, RPS17, GAGE12C, ATP5PO, REX1BD, CA11, NT5M, POTEG, CD70, CT47A11, CSAG2, CRLF1, SKA2, ATCAY, H2AZ2, LOXL3, LOC128706665, TSPY1, TMEM60, GLB1L, ZNF830, TEX28, SYT5, ZC3H8, PEX39, STX5, NDUFA3, CATIP, DACT3, PFDN5, MRPS24, BLVRB, TSLIG1, KLK8, ASB12, KAT8, RPL41, KLK15, ELOB, RIT1, LILRB3, FOXC2, IER3, LSM5, COA8, MSANTD5, SNRPG, GTF2IRD2, PFN1, MRPS28, RPS10, UBP1, MAP3K13, POLR1H, MRPL32, TXNDC17, SMIM26, PET100, TSTD1, NDUFB6, RPL5, PGP, NOP53, KDM1B, NEDD8-MDP1, ERFL, TYROBP, RPS20, KLHL3, RAB5IF, ANKRD62, NPIPB9, CGB3, SF3B5, AIFM3, INKA1, CITED1, IGF2, MT2A, PCP2, H2AB2, KRTAP10-5, SLA2, GAGE12B, EVX2, PSORS1C1, RGS10, RPL26, H2BC5, LGALS7, CABP7, THBS1, WTAP, RPS23, CFDP1, MYL5, UBL5, GEMIN8, FTHL17, SAP25, ZNF653, F8A3, SAT2, ICA1L, OAZ3, SEC61G, CHCHD7, SARNP, SARS1, NBPF20, RSPH9, MRPL54, RPS27A, C19orf73, ZNHIT1, ARMCX2, ATPSCKMT, TIAL1, SAXO3, CRIPT, MISFA, ELOF1, NXNL1, CLEC11A, MED11, ERN2, HPF1, NDN, FGGY, B3GNT9, CAPS, RPL36A-HNRNPH2, TMEM54, ZMYND19, MISP3, UQCRQ, PDCD6, HIGD2A, ARPC5L, TUBB8B, H2BC4, H2BK1, CT47A1, CD37, TMEM256, COX5A, SMIM15, MTLN, CCDC178, CSAG1, C6orf52, CEBPB, LRRC4B, OOEP, RPS28, RPS8, GADD45GIP1, ERBB2, SNRPD1, GLRX2, RPL35A, MEX3C, CXorf65, PTRH2, EEF1AKMT1, KRTCAP2, C1QL4, ZNG1F, CKLF-CMTM1, STKLD1, CKM, ATG4D, POTEM, TRIM73, SNRNP25, THAP11, RPL27, GABRP, FAU, UBE2T, PDXP, PTH2, ZNF175, NRTN, RPLP2, IGFBP7, SMIM11, SHOX, CGB5, PXMP4, CCDC175, TMEM186, KLK4, PTS, MT1E, MIXL1, A1BG, GPATCH11, COX8A, NLK, C1QL1, BOLA2, HSPE1-MOB4, GAGE12J, DDIT3, ZNF593, LHB, KTI12, KIF9, C22orf15, CAMLG, RGPD3, ATP5F1E, PROSER3, CT47A10, R3HCC1L, ZNF506, TMEM258, H2AC13, WASHC3, PRAM1, SUB1, SYP, H2BC12, SPACA6, RPL26L1, IQCK, FSD1, RPS15A, CT47A2, CKLF, LOC102724334, NALF2, TXNL4A, BTG1, PPY, TESC, MYPOP, DIO3, ACAP1, CYP2J2, RPP21, ATG10, CUTA, SDAD1, RPS13, COX5B, NDUFA2, CFP, GFY, ZNF547, NDUFAF2, MZT2B, H2AC12, CIAO2A, KANSL1L, ATP5MF, AQP6, ECI1, VPREB3, TGIF2-RAB5IF, UQCR10, TIMM10, BANF1, EFNA4-EFNA3, CHST11, MRPL41, WFDC2, RPS18, MED19, IL17C, H2AB3, RORA, BAIAP2L2, RRAGC, EIF1, TMEM44, MRPL52, LGALS1, USP12, SOX18, GPHA2, CIAO2B, TM4SF5, POLR2C, SNRPF, DERL3, RPL21, ABRAXAS1, CCDC59, SGPP1, TERF2IP, KLK10, MRPL53, BRSK1, PSMB4, RFX1, HIPK3, H4C11, MRPS18C, TRAPPC2B, CMC2, KCNG1, PCSK1N, PCGF1, TRIM7, BOLA2B, MT1X, TM2D3, CT47A5, SOWAHD, CDA, H4C3, TMBIM4, CELA3A, RASSF3, MRPL13, PTRHD1, HSPB6, COX7C, FCGRT, CLDN11, EXOSC1, RBIS, UFC1, IRAG2, CT47B1, RPS27, RHOQ, WHR1, CCNB1IP1, ZNF597, TSPY8, SPPL3, RPS21, TSPY2, LSM8, GATA5, ZNF581, IFT25, SFT2D1, IFT80, H3-3A, SERF1B, CARMIL1, CD79A, COX17, PIGP, ETV2, MED7, LOC114841035, IRX5, MAMSTR, SFRP1, TAF5, COQ3, SYNJ1, GTF2B, KIN, CT47A3, FABP5, KIF4B, NDUFS5, CT47A4, MRPL16, ACP4, TTC16, MRPL40, POLR1D, RPL30, POLR2I, CAMK2N2, TMEM107, MAGOHB, CFAP68, SMIM45, SMIM47, LYST, GAGE12D, H2AZ1, COPS5, XAGE3, ELF2, DBP, TAF10, RPL38, H2BC8, NDUFB3, GTF2F2, ENY2, GTF2H5, NOP16
Column: pbio.3001682.s004.xlsx-deseq_TypeRvsTypeIII_dn-Ensembl_Gene_ID
Caption: **S4 Data**  All differentially regulated genes/TEs identified in this study.(XLSX)  Click here for additional data file

Paper: PMC9246109 (part 1 of 9)
